Source: Rummagene, which extracts columns of genes from supplementary tables. Genes are given as human symbols even where the study used another organism, and not in the table's order.

Genes (16): APC EGFR FGFR3 GRB2 HSPA1A LGALS1 LGALS3 MUC1 MUC16 MUC17 MUC20 MUC4 MUC5B MUC7 NUP62 SLTM
Column: v1.xml-Table_1-Mucin

Genes (10): FGFR3 GRB2 HSPA1A LGALS1 LGALS3 MUC16 MUC17 MUC20 MUC5B MUC7
Column: v1.xml-Table_2-Mucin

Paper: PMC3030310
